Gene lists read by software from the paper's tables and supplementary files (Rummagene). Names were converted to human gene symbols, whatever the organism studied; row order is not kept.

Genes (1795): SLC26A2, PARP4, RPS5, NFYA, PRKCA, NDUFA9, B4GALNT1, GNAS, PARP6, PLEKHA6, ENTPD8, PSMC2, NDUFA8, PCSK9, INPP4B, ITPR1, AOX1, ALOX12, HMGCS2, NAGS, PRKAR1B, MGLL, FAM120B, KERA, LMF2, IARS1, CHKB, ASNS, ABCC8, RPL14, CYP4A11, PGAM2, HGD, PFKFB4, OAZ1, AAAS, HMGCR, ATP5F1C, ABCC3, ALDH3B1, PRPS1L1, NUP85, SRM, SLC37A4, RPS29, INPP5F, TYR, NAGLU, ACOT11, PLTP, ZDHHC8, GPHN, SPTLC1, DDC, NSDHL, RPS3, ESYT2, FDFT1, MED13, RANBP2, ELOVL4, HPRT1, BSG, GLP1R, AMACR, PITPNB, LPA, PIK3R2, PTDSS1, B4GALT5, RAPGEF3, NT5C1A, RPL36A, HS6ST3, CHST9, SULT2A1, GNPDA2, ELOVL6, PSMB11, LMBRD1, SLC6A7, RAB4A, B3GNT4, NME4, CHD9, FABP1, SELENOI, PIK3C2G, SHMT1, GLDC, APOC3, MRI1, IDS, AWAT1, NQO1, FABP3, SCO2, SERINC2, ABCD4, ETFB, GCDH, ALDH4A1, PSMA8, BHMT2, SERINC4, ADCY4, MTHFD1, DTYMK, SLC25A1, CYP39A1, MED25, GK2, CEPT1, STARD10, CPT1A, HSD11B2, PRKACA, CHPF2, ADI1, COX8A, PTGR2, RORA, PLD4, NDUFV3, RPL34, CYP4A22, NUP107, ADRA2A, NDUFAF2, LRP12, PHKB, NCOA6, CPT2, PRELP, PPP1CB, OXCT1, CDK8, SLC25A15, HSD11B1, ORMDL2, ALOX5AP, MBOAT2, SLC25A12, P4HB, PCYT1B, GPC4, MVK, PYGB, PHGDH, YAP1, ATP5MC2, TRAP1, TIPE2, ATP5MF, GNA14, RPL36AL, PDPR, MMAB, SLC44A1, ATP5F1E, MED10, GALNS, LIPC, HS3ST2, PLAAT5, PLA2G2E, PDHA1, SLC16A3, CACNA1C, ATP5PO, VCAN, SDHA, NUDT1, RPE, SAR1B, MAN2B1, HS3ST3A1, PSMD9, NUDT9, NAXE, ACOT13, GYG1, ACOT12, PIP4K2C, SLC25A27, ASAH2, HK3, SLC25A13, LIPI, ACAA1, IDO2, OCRL, NUP62, CSPG4, GATM, CSNK2B, PLD3, GCK, DECR2, NCAN, MED16, COQ10A, VAPB, HYAL1, SLC6A12, ENTPD7, SGSH, DHFR, MTRR, SLC23A1, NDUFS4, PSMA2, ACBD7, SLC19A3, ACOT8, RPL39L, SCO1, COX4I1, EP300, PRKAR1A, ENPP1, SLC22A13, THRSP, PYCR3, AGXT, PSMD14, PFKFB3, TACO1, EEFSEC, SEPSECS, GPT, MBTPS1, PNPLA6, LPIN3, RBP4, AP2A1, MCCC1, GNMT, ACACA, LSR, TIAM2, DLAT, PDP1, UGCG, SCAP, PLEKHA4, NAMPT, PSAP, NPC1L1, PCSK5, KCNB1, NDUFB3, NDUFA3, MDH1, FASN, CRYL1, GNAQ, CHIT1, DHTKD1, DGUOK, UGT8, CYP1A2, NDUFB8, PI4K2B, NUP88, FABP5, TEAD1, DSEL, PIP4K2B, NUP58, PTPMT1, PHKA2, STARD3NL, HAL, DECR1, STARD7, NDUFAF3, TPH2, GLUD2, PARP14, PPARA, MTMR2, UBC, CSPG5, FHL2, LBR, ARSB, ACP6, ALDH1A1, PPP2CA, ASMT, CTPS2, TKT, PSME1, SACM1L, NDUFS6, HIBADH, PANK1, FIG4, DBH, TPK1, B3GALNT1, UCK1, INPPL1, CHST11, RPL22L1, ARSA, COQ10B, HAO1, CPT1B, ACOX1, NUP42, CHAT, LRAT, PSMD8, IL4I1, SGPP2, RPS18, PON1, MED12, PSMB2, PNLIP, CYCS, CARNMT1, ADRA2C, NPC1, GDA, INPP5K, COXFA4, PSMD7, NUP50, ENTPD5, OTC, AGXT2, OSBPL5, SH3KBP1, BDH1, PSMD13, HSD17B13, BPGM, ADIPOQ, STXBP1, RPL7A, SDC3, CKMT1A, NDUFA10, CHSY3, CHST13, MTHFS, ABHD5, GDPD1, GNA11, ARSL, GLUD1, CKB, B3GNT3, RPL26, PPT2, ENOPH1, COX6B1, DSE, NCOA3, ST3GAL4, RAE1, BMX, ITPA, GNB1, PLIN3, AKR1D1, SDHC, CERT1, TREH, GYG2, SLC6A11, MED21, TRIB3, IDO1, MED20, ENTPD3, ABHD4, HMGCS1, TEAD3, DCTD, COQ9, SLC2A4, PLAAT1, AMPD2, RPL23A, DCTPP1, LPGAT1, ACBD4, KCNG2, MED11, CRYM, RPS7, NDUFA7, MBTPS2, GK, RPS8, UPB1, GLCE, RPLP0, PSMA4, DGAT2, CDIPT, SLC44A2, ACADL, NMRAL1, AP2M1, ATP5F1A, PNLIPRP3, PHYH, NDUFV1, NDST3, PSMB10, RPL10A, CPTP, ALDH3B2, MMUT, PI4KB, TMEM86B, ADCY1, UMPS, GBE1, LPCAT3, LALBA, IDUA, GLB1, HDAC3, PISD, STARD3, NUBPL, GLTP, HADH, ELOVL1, CAD, AK2, LIPH, MOCS1, LPCAT2, FOLR2, AKR1B15, COQ3, CRLS1, ENPP3, CPNE1, SLC25A11, APOM, KPNB1, BCKDHB, GPD2, CHST15, PGM2, POMP, KYAT3, SMPD1, VAMP2, SLCO1B3, DCK, GPT2, SQOR, IMPDH1, BCO1, SLC25A17, ACSBG2, IDH2, INPP5J, AKR1C3, DHCR24, GNG3, PTGES, RPS4Y2, SLC25A10, CPNE7, LDLR, ABCA1, NUP98, CDK19, VKORC1L1, ARSH, LIAS, PPT1, HEXA, ARNT, LPCAT1, PARP10, PDK3, BCKDK, UST, PIP4P1, LGMN, MOGAT2, OSBPL6, LPIN2, ARG2, SUMF2, MOGAT3, SDC4, AGPAT1, GNB5, CLPS, DGAT1, SLC45A3, SCP2, TST, DCN, SEC24A, RPS20, SERINC3, PSMD5, AGK, SLC16A1, ACSL1, DBI, OCA2, RPS4Y1, L2HGDH, PSMB1, KARS1, B4GALT1, COQ5, IVD, SREBF1, UQCRQ, PI4K2A, CD320, CAT, PRPS1, ADSS1, SLC27A2, PTGS1, NDUFAF4, AKAP5, DLD, AP2B1, GCAT, MTMR6, BCAT2, ABCC1, AZIN1, GPAT2, CARNS1, NMNAT1, MOCS3, PDK1, ADK, AP2S1, CHST2, PSMB4, ACLY, LIPM, IDH3G, ADCY7, GOT2, AGPAT5, HS3ST1, PLA2G12A, ATP5F1D, B3GNT2, ARSK, PSME2, PIK3CG, PDSS1, FABP7, NEU4, SLC25A14, SLC5A3, MID1IP1, MMACHC, UBB, G6PC1, AGT, SLC25A6, MED30, ECHS1, PTGR1, ALAS1, CYP7B1, SLC25A20, SAT1, TPTE, CYP24A1, NDUFB1, SLC5A6, ARNT2, RRM1, PSMA6, NEU3, PPP1R3C, COX6A1, NUP155, LRP1, SLC27A5, SLC2A3, SLC19A1, PPP2R1B, UQCR11, NUP93, LIPE, CACNA1D, HMGCL, GPAM, SGMS2, PSMB6, NDUFS3, DHFR2, GNG12, CBS, NADSYN1, DDX31, ENPP7, PLD2, SLC35B3, ATP5MC3, CREB3L3, PMVK, SLC25A4, ETNK2, PIK3R3, PSMB3, OGN, PANK3, CYP4F3, PGLS, PC, ACOT6, DDHD1, PIK3C3, INSIG1, FFAR1, ARSD, STARD4, CHST12, ELOVL2, CDA, MTMR7, LRP2, GALT, ACSL5, ACADM, TPTE2, ACOT1, HACL1, CACNA1A, CHST1, B3GNT7, RPS9, G0S2, GNG8, PRKAA2, CYP11B1, GSR, SOAT1, LRPPRC, GPX1, NT5C1B, GPX2, HEXB, RPS13, PSMD1, MLYCD, CALM1, PRKAG2, PDHB, PLBD1, SLC3A2, UPP2, RAP1A, ASPA, MED18, GAPDHS, SMPD2, ADSS2, AK5, PECR, THEM4, COX7B, HSD17B3, PDHX, CYP2C8, AGL, NDUFB6, ATP5MG, ACOT9, CYP7A1, SECISBP2, ACSL4, ADCY8, PSTK, AGMAT, TTR, SLC2A2, PNPLA7, CERK, ETNK1, KYAT1, PSMD10, TCN1, PLD6, RPL6, PHKA1, NUP188, OAZ3, LDHB, B3GAT1, SUOX, ITPR3, LCAT, VAC14, PIPOX, PON2, NDUFA12, DUT, PNPO, PSMC1, AGRN, BCO2, ADCY6, CDS1, DAB1, HAGH, HAS3, HAO2, GALE, SLC7A5, HADHB, UPP1, RAB5A, PPP2R5D, AGPAT4, MTMR14, CYP27B1, ENPP2, SUCLG2, RDH11, QDPR, PLIN1, GNG11, GDPD5, PITPNM1, IDI1, HSD17B12, SLC5A9, NUP43, HSD17B1, LHPP, RPS23, PGM1, TK1, COX19, ELOVL7, RPL41, RPL10, ATIC, PCK1, ADIPOR2, PPARD, AASDHPPT, RPS27L, DPEP2, MTMR1, ACER1, CETP, CHSY1, VNN1, ABCC5, INSIG2, HS3ST4, PTGES2, MED13L, LIPF, RPL24, SLC25A21, ODC1, CH25H, CHST14, PLA2G4A, ABCG5, CLOCK, ALB, GGT5, RAPGEF4, PPCS, MVD, PTDSS2, RPL13A, SERINC1, SLC25A5, COX11, ACBD5, ATP5MC1, SYNJ2, MOGAT1, CHST5, APOA4, OMD, NAPRT, ADSL, STAB2, GNS, MTHFD1L, HYAL2, ME1, GSTZ1, AKR1C2, PSMC4, ASL, DGAT2L6, CHRM3, G6PC2, MANBA, BDH2, PEX11A, GM2A, SLC16A8, NAALAD2, PSMA3, AWAT2, PRPS2, CYP11B2, NUP205, INPP5E, FAAH, EPRS1, NDUFB11, CYP4B1, HSD3B1, ACAT1, PTPN13, GPC2, CYP19A1, SHMT2, PIP5K1A, COQ2, MAN2B2, CPNE3, ST3GAL3, ADA, CPNE6, SERINC5, CYP2R1, ESYT3, ABCB11, GALK1, HSD17B11, FLAD1, ALDH9A1, CDO1, DARS1, KMO, INS, SQLE, PLA2G4D, IDH1, DEGS1, PANK2, TYMP, CYP2J2, SLC10A2, GNAI2, GCLM, DDHD2, RPS12, GBA1, ACSM6, ALDH18A1, PRODH, ORMDL3, SLC44A5, AGPAT2, FDX1, PLEKHA2, PCYT2, PLEKHA5, GNG5, CACNA1E, GNG13, RPLP1, FADS2, SUCLA2, FMOD, HSD17B10, SLC25A2, SPHK1, CACNB3, SLC25A32, HIBCH, NMNAT2, OSBPL10, PSMA1, COX7C, PIK3R4, FPGS, ACOT7, TBL1X, ALOX15, ST3GAL6, GPD1L, SLC25A16, EPHX2, NUP153, KCNJ11, CKM, NDUFS1, HK2, ANGPTL3, ABHD3, PGAM1, STS, PCK2, HS3ST3B1, CYP8B1, ALDOC, FURIN, ENTPD1, GNG10, LSS, NRF1, ACSL6, GART, DMAC2L, SP1, AMY2A, ACAD8, FTCD, ETHE1, LHB, HYAL3, PSMD12, CYP1B1, PNMT, SMOX, NME2, MED28, MBOAT7, PRKAR2A, SLC2A5, COQ6, PNPLA8, ACSF3, GLS, PGD, AFMID, RPL22, UCK2, CD44, OGDH, SIN3A, NAXD, STAR, LDHC, AHR, SLC5A2, ARL2, GPC5, MED8, EXT2, NFYB, SPTLC3, PIP5K1C, VKORC1, AADAT, NEU2, ACACB, NPC2, SMARCD3, ALOX15B, ANGPTL4, RPS4X, NUDT12, NUDT7, CREBBP, HS6ST1, PSAT1, ADCY5, APOB, HDC, HS6ST2, ETFDH, LCT, SLC5A8, TIPE3, RGL1, GDE1, FH, RPL23, MAPDA, G6PC3, PLD1, PPM1K, GNB4, SLCO1B1, SGPL1, GAPDH, PIK3R5, GPAT4, MTM1, PFKL, HDLBP, RPIA, PNPLA4, SEC24D, UQCRB, CSNK1G2, SLC2A14, SLC45A2, EHHADH, NUDT5, ENO3, RPL27, ARV1, APOC2, COX6C, GNGT1, GCSH, MED7, SGMS1, VNN2, OSBP, GPC1, NT5E, GCG, PPARG, RPS15A, NUDT16, FBP1, NFYC, MTR, PTEN, COX5B, PLB1, CYP2C19, MGAM, LARS1, CBR1, NFS1, AMY1A, PLA2G4F, SLC5A10, EEF1E1, CHST3, RPL39, CEMIP, NDUFC2, AMPD3, ACMSD, DPYD, POM121C, HK1, ACADSB, RFT1, KCNC2, ACER2, ACAD10, NCOR1, LDHAL6A, TXN, IQGAP1, MED29, POM121, PFAS, LTC4S, LYVE1, HPSE2, PAPSS2, PSMB5, GCGR, PPP1CC, GUSB, RPL17, RPL19, AKR1B10, LIPK, NDUFAB1, GPX4, STARD6, THTPA, MLXIPL, SEC24B, FAR1, PYGL, GNG2, PRKD3, BCAN, RPL8, MAPKAPK2, FADS1, D2HGDH, GLYCTK, ASPG, GSTO2, B4GALT7, CROT, GNG4, QPRT, NT5C2, GAA, DDI2, CSNK2A1, GLIPR1, UCP2, XYLB, NHLRC1, PLA2G4E, NR1H2, GRHPR, PSMB8, FITM2, PYCR2, ACAT2, GAMT, NDUFA13, PLEKHA1, GNB3, PPM1L, BGN, TH, LPIN1, MDH2, PGK1, NCOA2, HS3ST6, ACOXL, ALDOB, PCTP, AHCYL1, HLCS, SI, PAICS, RPL21, AHCY, PLA1A, XYLT1, ATP5F1B, ASAH1, CYP27A1, APOE, PARP9, PEMT, MFSD2A, GSTO1, NDUFB7, CACNB2, GYS1, SLC25A19, PLA2G3, RPS24, SLC26A1, SYT5, LIPA, TPO, RPSA, HNMT, TNFAIP8, DPYS, CYP4F11, PITPNM3, IYD, PIK3CB, NDUFB5, DIO2, ADO, CSAD, DIO1, ALDH3A2, MTF1, COX18, ACADS, ADIPOR1, FAH, CLTA, SLC5A1, TBL1XR1, PDSS2, GADL1, AK1, TGS1, MOCOS, SCLY, COX5A, TSHB, LPL, LDHAL6B, PCCA, HADHA, UROC1, PNPLA2, CEL, PIK3R6, BAAT, SGPP1, FBP2, ARF1, RPL32, NDUFS8, PSMC6, MARCKS, ITPR2, APOA1, PSMB7, NCEH1, FOLH1, PDK4, TXNRD1, B4GALT3, CLTC, GCLC, GGPS1, PLCB1, CTRB1, PFKFB1, TPR, OSBPL1A, GYS2, APOC4, TEAD4, ALDH1L2, NDST4, PLEKHA3, A2M, PTGDS, RPL4, GDPD3, ACSL3, HSPG2, SLC27A1, SLC6A8, RPL12, RARS1, SYNJ1, NR1D1, KYNU, MTMR3, NDUFB4, PYGM, RPL37, AIMP1, LIPJ, DHODH, CRAT, GOT1, SLC46A1, PLAAT2, PSMC5, TMLHE, HSD17B14, EXT1, CDS2, AKR1C1, HACD2, DDO, PKLR, PARP8, NNT, TPH1, SLC27A3, LCLAT1, RPS26, CTH, RUFY1, TMEM126B, PITPNM2, BCKDHA, SEC23A, PSMD6, APRT, PLAAT3, CTRB2, HAS1, PANK4, VLDLR, GPC6, GC, TK2, SCD, G6PD, LTA4H, SDHD, OAT, ABCG1, COASY, COX16, NR1H4, LRP10, ECSIT, PIP4K2A, RPS28, PCBD1, KDSR, NUDT18, RPS21, NDUFS7, AKR1B1, CIDEC, MED23, PRKACG, RPL35A, TIPE1, ACSBG1, ACO2, UQCRFS1, LDLRAP1, SURF1, PIP5K1B, CYP17A1, ATP5PD, RPL38, SCARB1, HSD3B2, TECRL, HS2ST1, SORD, NEU1, APOA2, SLC35B2, HACD3, UQCRC1, NUP37, RPL9, HSD17B8, CARM1, PYCR1, SLC9A1, EBP, CMPK1, RAB14, PLA2G4C, RPL26L1, B4GALT6, CGA, SMPD4, B3GAT2, FABP9, NT5M, PPARGC1A, PPAT, ACOT4, ACAD11, GNPAT, LUM, FGF21, NUP54, GPD1, COQ7, HMGCLL1, RPS25, PARP16, ACBD6, NDUFB10, RPLP2, ACAD9, MED4, CYC1, ACOX3, TYMS, RPS15, AGPAT3, GLS2, FABP4, CYP11A1, SPTLC2, NPAS2, GLUL, LPCAT4, XYLT2, GMPR, GALC, DHCR7, CTSA, RPL31, ASS1, SLC2A1, PTGS2, SMPD3, NUDT19, NME1, CHDH, AUH, GLRX, SREBF2, TDO2, SRD5A3, LRP8, MTMR4, GPIHBP1, HSD17B7, AMPD1, PRKD2, CS, ENO2, MTTP, RXRA, PRKD1, B3GALT6, PSME4, PSPH, NDUFS2, ACAA2, STARD5, WWTR1, BBOX1, RPS16, ENO1, SMS, HACD1, GLA, RAN, ENTPD4, BCHE, RPL13, ATP5PF, PTGIS, PAPSS1, BHMT, ENTPD6, ARSG, AMD1, DMGDH, ACP5, MTHFR, ACAN, THRAP3, NUDT15, ARF3, FAU, NDUFA5, PHKG1, CYP2U1, FDPS, CSNK2A2, IDH3B, HGSNAT, PLAAT4, AMY2B, PSMF1, SARDH, ESRRA, MCEE, DCXR, PIK3C2B, PLA2G2A, RPL7, MMADHC, ATP5PB, MED9, DERA, PLEKHA8, PLCB2, GRHL1, RPS2, TNFRSF21, NUP210, NNMT, CPS1, MLX, FITM1, AKR1A1, PDZD11, HMMR, OSBPL3, GCKR, PTGES3, DBT, HSD17B4, NT5C, HPD, RPL15, NMNAT3, NUP35, ELOVL5, APOA5, NDUFAF1, CYP4F22, NUP214, UGP2, PPP2R1A, DEGS2, BMP1, GNGT2, AMN, TBXAS1, INMT, RPS27A, PLA2G1B, RBP2, ENTPD2, PIK3R1, ADCY9, MAN2C1, GNB2, PSME3, SPHK2, CSGALNACT2, MED24, NDUFA1, GGT1, SOAT2, HPGD, PLA2G6, SIN3B, CHST6, PSMD11, GUK1, TAT, RPS27, CYP46A1, RPL35, PIK3C2A, CNDP2, ALDH6A1, CHPF, TYRP1, CHKA, CHPT1, CBR4, LDHA, PRSS1, ARSI, CYP51A1, OSBPL7, AP2A2, PPCDC, ACER3, ORMDL1, GLO1, NDUFA2, SDC1, BCAT1, PCYT1A, SEC24C, RPL36, MED14, PGS1, NUDT13, HAS2, PIK3CA, ALPI, CYP4F2, GNA15, TEAD2, SLC5A5, TECR, OLAH, SLC35D2, MED26, ABCG8, PAOX, GPC3, RPL30, MED6, PDXK, PLA2G10, LIPT1, RPS11, FABP2, AMDHD1, PDK2, MED17, NDUFA6, STX1A, RPL29, B4GALT4, RPS6, CCNC, PLA2R1, HPSE, APOC1, PHKG2, TALDO1, CSGALNACT1, PPP2CB, ETFA, ALDH7A1, BTD, DUOX2, MMAA, RPL28, SUCLG1, CYB5R3, RRM2B, DIO3, RPS19, MED15, FABP12, AIMP2, ANKRD1, FYN, INPP5D, PFKM, AHRR, AKR1C4, SLC5A4, PCCB, OSBPL8, CES3, TM7SF2, NCOA1, RRM2, MCAT, PFKFB2, SLC23A2, BMAL1, HPGDS, LIPT2, RPL5, PNPLA5, PNP, SDC2, SUMF1, GMPS, PLA2G5, NUP133, XDH, RPL11, ALOX12B, AMT, CD38, ACSF2, AGPS, NDUFV2, LIPN, ALOX5, NDUFB9, PGK2, ADCY3, NDUFS5, MCCC2, HSD3B7, MYLIP, RPL37A, BST1, AACS, KCNS3, RPL18A, PSMA7, HACD4, UCP3, GBA2, UQCRC2, PRKAR2B, AANAT, THEM5, ABCB4, AASS, ACOT2, GNG7, CIDEA, CAV1, B4GALT2, ARG1, LIPG, PON3, ARSJ, DLST, RPL3, CTRC, NUP160, MED22, TPI1, ESYT1, UBA52, MOCS2, GPI, COX7A2L, SLCO1A2, ACSM3, ARL2BP, PDP2, TCN2, KHK, CYP21A2, ENPP6, CYP1A1, RPS10, ABCD1, ELOVL3, ALDH1L1, ACADVL, POMC, APOF, GNPDA1, MED1, ARSF, AK7, HS3ST5, SLC44A4, FABP6, MTHFD2, FAAH2, UBIAD1, ADHFE1, PIKFYVE, RPL10L, PPP1CA, CYP2C9, ADCY2, GPCPD1, PSMB9, SRD5A1, LMF1, MBOAT1, PRKACB, SDHB, FDXR, MTHFD2L, RPL18, PNLIPRP1, PPARGC1B, MTAP, CYB5A, NDUFA11, PNPLA3, EPM2A, IMPDH2, MED31, RPL3L, ASRGL1, UQCRH, PSMD2, STK11, RPL27A, SEH1L, MED27, SLC10A1, CHST7, CUBN, OSBPL2, SCD5, DAO, NDUFC1, FAR2, PI4KA, RBP1, SLC19A2, RPS3A, CHIA, ALDOA, INPP4A, DUOX1, CKMT2, RPS17, CCN2, ACHE, ST3GAL2, PCSK6, PLA2G2D, NR1H3, RPS14, PSMA5, UQCR10, MAT1A, PSMD3, NCOR2, ACSS3, SLC44A3, GNAI1, PHOSPHO1, NDST2, PIK3CD, IDI2, ACOX2, IDH3A, APIP, PLIN2, GLB1L, DPEP3, CD36, NADK, PLA2G2F, SNAP25, NDUFB2, OSBPL9, PRKAB2, NDST1, MED19, PFKP, DCT, UCP1, B3GAT3, GMPR2, RFK, ADPGK, HSD17B2, PLCB3, PSMC3, CACNA2D2, ATP5ME, RELN, VAPA, PAH, DPEP1, PSMD4, ST3GAL1, PRSS3, OAZ2
Column: Table1.xlsx-Sheet1-Table_S1_The_gene_sets_of_the_seven_metabolic_pathways

Paper: PMC12162274
